Paper: PMC5146826
Source: Rummagene, which extracts columns of genes from supplementary tables. Genes are given as human symbols even where the study used another organism, and not in the table's order.

Column: bsr036e425.nxml--Heading
Caption: was repeated 40 times. Gene-specific primers (300 nM, Metabion) were used as listed in **Table 1**  Primers used for RT-PCRHumanTNFR1RIPK1RIPK3MLKLCASP8FADDCIAP1CIAP2GPX4CYPDCASP1NLRP3PARP1MouseCIAP1/2
Genes (12): BIRC3, CASP1, CASP8, FADD, GPX4, MLKL, NLRP3, PARP1, PPID, RIPK1, RIPK3, TNFRSF1A
